Paper: PMC5517520 (part 44 of 64)
Source: Rummagene, which extracts columns of genes from supplementary tables. Genes are given as human symbols even where the study used another organism, and not in the table's order.

Column: 41598_2017_5960_MOESM5_ESM.xlsx-Supplementary_Table_5-Unnamed_335
Caption: (PKSP) search to identify novel putative substrates of these kinases. The resulting search produced 1234**5**  Supplementary Table 5
Genes (1438): DYNC2I2, BAIAP2L1, SCN11A, MSRB3, PNPLA6, HCN4, C16orf90, HTT, RRBP1, SPECC1L, GPI, VPS37B, CREB5, RCSD1, PRDX4, GON4L, GABRB3, PRDM7, BICD2, NUP188, CD151, TTF1, ONECUT3, THUMPD3, MDC1, PTPN6, TNKS, INTS12, BIN2, IGSF10, ATF6B, CLCF1, PLXNA1, SPEN, RMDN1, EDEM3, CD19, AAK1, RHCE, CLIP1, NLGN3, NAT14, MYBBP1A, ZNF318, PRP4K, PRRT4, CYTH3, DNASE2B, CACNA1G, GGH, VEGFA, PLCH2, MPRIP, CEP164, ARPC1A, P2RX1, ZNF619, MALT1, PHLPP1, TDRD7, PKLR, MNMIP1, MARK3, TMEM116, MDGA1, LMO7, ANKZF1, RANBP6, ST13, BMP1, CD48, SLC17A3, PPFIA1, ATF7, SPDYE5, EPN2, USO1, HIC2, AIFM2, SPDYE2B, L3MBTL3, CD72, CGN, CSRP3, PLEKHA5, CASP2, CHD8, SBF1, LCORL, DRAP1, SYNM, PFDN4, TREX1, NUP214, SALL1, SCRN3, ENSA, HUWE1, REV3L, PLCG2, MGA, TP53, NLRP14, LYLDT1, NLRP5, NYNRIN, ZNF705D, KIF3C, TEX13A, SLIT2, GRID2, MEIKIN, CEP128, PGR, ARHGEF1, TUBB2B, RASSF3, CCDC6, RAI14, MROH1, EFR3A, STON2, ACCS, DPF3, TMEM185B, OGDHL, BRD7, CCT2, ALX3, GPX3, SERINC2, WDR62, LTN1, TASOR2, PRKAG3, AGXT, ZAN, UAP1, ZNF395, TOGARAM2, KSR1, LRRC20, CSNK1D, TSACC, MYH2, LAPTM5, TANC1, SMARCA2, PELP1, GSS, MTA1, CHRM3, C10orf71, ZFPM1, IGLL5, BCAS2, TMEM253, HCFC2, SPRY2, UPRT, ABCC12, RIN3, PDZD2, ANKK1, ZNF215, CPZ, CYP2S1, UBE4B, PCDHB5, NANOS3, RPTOR, RASAL1, MYL11, ALPK2, C8B, STX19, CHST12, CALD1, KCNAB2, RSF1, DAO, CCDC152, NACA, EPS8, MYO7B, PWWP2B, ERN2, MGAT4A, RBBP8, IL17RA, RAPGEF2, ABI3BP, ANKFN1, SETD1A, UBN1, GOLGA4, POLH, SPTA1, DZANK1, H3-3B, NGLY1, ACAN, MAP4K1, CCDC71, DIP2A, ARNT, SPEF1, NUTM2A, VPS50, GORASP1, ALKBH4, UHRF1, TUBB, GALNT6, USP14, NOTCH4, NCKAP5, TMEM191C, CC2D1A, GCN1, ZNRD2, ARHGEF38, LYVE1, NPAT, SHOC1, MICAL3, EIF3CL, SAMHD1, ANKMY1, ATP13A2, PSRC1, KNOP1, ZNF385C, CFAP92, TNKS2, LCA5L, RHBDL2, CCDC43, MUC4, HOXD11, FAM171A2, ANKLE1, CCNB1, CCDC15, GNLY, ANK2, PMM2, XIRP2, NCKAP1, GAMT, JKAMP, MEFV, MAP3K4, OLFML2A, FAM220A, SI, BDP1, GRM2, H3-3A, SHE, VSX1, STX7, MATR3, TMEM192, DRC9, SPMAP2L, SATB2, SCN5A, KCNAB3, ZNF521, OBI1, CDK12, PIK3C2A, ZNF132, ACOXL, CDAN1, CEP192, WWC3, TLN2, KRT24, MED14, OR52E2, CACNA1D, WNT10A, UCHL3, DAB2, SORBS1, TUBB4B, NBEA, AP3B1, PIGT, MYL5, RAPGEF1, DARS1, EPPK1, MYO5A, ZFHX3, NNT, FBXO47, PRX, AKAP5, LZIC, TTLL4, PIK3C2B, YAF2, ARHGEF7, GHDC, SOCS6, GTSE1, RARS1, SRRM2, TGOLN2, MUC5B, BSN, INTS1, LMOD3, ADAM17, FAM184B, RBL1, PTPRF, SAP25, FOXN1, CYP26C1, CYP3A5, MAN2A2, ZNF641, INO80, HOXA10, TOP6BL, CCDC197, HASPIN, SMIM26, HSFX1, PTPN13, NRAS, RP1L1, PKN1, KIAA1210, PSD3, BICRA, FLT4, TEX29, KDM6A, SYTL1, OR5D18, PCDHGB4, CCDC77, UNC45A, KLC1, FNDC1, THBS4, TDRD9, MAPK15, TP53BP1, ARHGAP32, RYR3, VCAN, LYNX1, MSN, GSTCD, NRDE2, RPRD2, NPAS3, UQCC1, CABYR, ATP1A3, TYMP, TNRC18, CHRNA5, BSG, IPCEF1, TOP2B, BANP, SEL1L, RAPGEF6, JMY, UNC13D, TMEM132E, TEAD3, FDXACB1, TCP11, MRPL47, POR, ADRA1A, TTN, AHNAK, BIVM-ERCC5, PPP6R3, OR5P2, TNIK, RGS11, ZNF629, TEX10, TRIM49D1, ATP13A3, LOC102724594, DNAAF1, AFTPH, MST1, DBR1, SNX30, ZCWPW2, ELP6, PCP2, EZH1, FRY, DNM3, KNDC1, RBM45, EMG1, RIMBP3B, DCP1A, VIL1, SLC4A7, FOXI3, HAPLN3, PCDHGA4, MAN1B1, USP19, IRX4, DTNA, PLEKHM1, SMC2, ST8SIA5, MARF1, CDCA3, CTAGE1, BRCC3, MYO9B, SLC9A8, HPS5, TTLL8, BRD10, LAMC1, SGO1, HNRNPR, SLC41A1, ANAPC11, CBLC, ZC3H7A, PLEKHM3, PEX13, RUBCN, HNF1A, ICA1L, WASHC2A, ACE2, ITGA7, ZNF705G, NUGGC, ABCG2, SYNE1, HCN1, CEP112, UBXN7, WNK1, POP1, DDB1, SPDYE6, NDUFAF6, OLIG3, KLHL33, AFG1L, RPH3AL, SEC24A, ZNF773, DDX20, GPAT2, ITPRIPL1, USP21, PEX1, CYBC1, ZC3H11A, CDKL1, TSHR, NDNF, MS4A14, OTUD7B, RANBP2, CDKL3, SYNPO, MSH3, KIRREL2, IFT88, HLX, ELK3, ANO4, GLYATL1B, SEC16A, TIMCC, ADAM8, FGD6, CAMSAP1, ACTN1, GRHL3, RLBP1, CFAP46, ZNF638, POLI, SLX4, ICE2, HERC1, ARMH4, SRRM1, ZNF229, FLT3LG, RAB5B, PREX1, SNX8, NKX2-4, AMBN, PRMT2IP, GNA13, SEZ6L, PSTPIP1, MCCC2, SRPK1, OSBP2, DGKZ, TRA2B, EIF3C, CFAP221, RTF2, P4HB, GLDN, NPM1, SLC61A1, WDR44, SUN1, ABCC6, CFAP57, U2AF2, THSD4, KCNH6, YTHDC1, ABCB7, TUT7, DSTYK, SP140, ESR2, SPEG, APPL2, PDZRN4, CCL14, PLEKHG3, NCKIPSD, NIBAN1, MACO1, CAMK2G, SLC35A2, SELE, H3C15, PPP4R4, FSAF1, PALS1, NOS1, RLIG1, LCN1, APC, PHKA1, KRT20, PAPLN, TBC1D9B, LOC102724197, SYNRG, SAPCD2, PNN, ZNF706, AXDND1, ATR, KIF21B, HNF1B, ABCA2, HMCES, INPP4B, SRSF5, PSMB2, CHTF18, VWA3A, EIF4G2, PTPRJ, MYH1, IGSF3, SDK2, HERC2, SEMA5B, RESF1, NRG2, SMG1, ADGRG2, CABIN1, LSR, ASXL1, NYAP2, PARD3B, JMJD1C, SLC10A6, STT3A, INPP4A, GCFC2, COL21A1, H3C1, TOP2A, XPNPEP2, GRM5, HEATR4, GLI3, ZNF669, MLF1, FOXO4, LAMA3, H2AZ2, ZNF514, BTC, PCDH11X, TMEM150A, WNT4, JUN, TRIO, AGBL3, CNOT1, ACTR8, NT5DC1, AP5S1, RICTOR, PDGFRA, CTNND2, ZNF705A, RBBP7, CEP152, ELL, DLG5, HOMEZ, PHTF1, SUSD1, PRDM4, C1orf56, CXXC5, ZNF14, MUC20, HPS3, MAP4, ASPN, ALAS1, FSIP2, CACNA1C, ZNF419, RASGRP1, CNTNAP4, MUC16, TUFM, TMEM200C, ESPL1, ARHGAP42, TBCEL, DGKH, TONSL, CDKN2AIP, SCAND3, SRGAP3, AP5Z1, PCNT, QTRT1, RIMS1, DAP3, MSL3, ABCA5, GABBR1, DUOX1, NFE2L1, UBE2O, SMC5, PPFIA4, RBBP4, BBS12, SNAPC4, CPA4, SAXO6, C19orf84, TERF1, HIBCH, ESYT1, ALOX12B, RPN1, DMTF1, MAP1S, CSNK1A1L, MPDU1, SLC1A1, ZNF705B, MTMR14, PLEKHG1, TMEM185A, NEXMIF, SWT1, GDF5, CDCA2, STK31, PDK2, GLS, MVB12A, VIPR2, LZTS3, OGDH, HUS1, ASAH1, MUC2, RBM15, CHEK2, PIK3R5, KMT2D, DDX47, LMTK2, BACC1, OLFM3, TTC38, BAHCC1, NDRG4, SKIL, PHF8, TMCC1, OSBPL2, FOXM1, SWAP70, MAP9, MAP2, TMEM62, TUBA1A, PGLYRP2, C2orf42, STOX2, USP42, PPL, IRF2BP1, CCNO, RBM28, GZMM, FBXO40, MAST4, ZSCAN29, PAPOLB, MEF2C, AASDH, PRRC2C, GIT1, SLX4IP, SPATA31E1, LIPE, GJD2, PRKCA, DPPA3, CFAP184, CNKSR2, VRK1, NFATC4, EEA1, TBL3, PTPRS, TTLL5, ATF2, UBAP2, NOL7, TTC21A, SON, FCHO1, TSGA10, TAOK2, ACP6, POFUT1, OR51I2, FHAD1, TRAPPC8, CLASP2, LOC102724428, ACIN1, JCAD, PDIK1L, SLC17A1, THPO, PLXNA4, SLC22A10, NOX1, BIRC6, GCC1, AKAP6, NELFB, TECPR2, MYH13, CFAP61, EFCAB6, OCSTAMP, FASN, IGSF8, FKBP15, ENPP1, COPS7A, HP1BP3, KHDRBS3, FKBP8, GOLGB1, FAT4, CCDC88A, RIC8A, DYRK1B, THOC3, NRM, GJA3, GDA, PARVG, MRPL40, SYNJ1, PCDH1, MUC19, PHF21A, INSYN2B, MMGT1, PODXL, PCF11, TACC1, LDB2, IRS4, MICAL1, CCDC191, SGCD, CPN1, ARFGEF1, LAMB4, GGT6, MYL9, TTF2, SEC31A, IGFBP6, AFF1, NSUN2, TMEM212, SIRPB2, MRPS27, COL18A1, CDK5RAP2, ALOXE3, GPR179, MUC3A, BATF2, NBEAL2, TUBB2A, SLC1A5, LYRM7, ABR, CCAR1, TRAPPC10, HTR6, TMF1, POLN, PHKA2, ZNF652, GTF3C4, CPLANE1, SNX18, LMNA, DNAH7, RAD51B, TRAF3IP2, CDKAL1, KAT8, DUX3, BAALC, PA2G4, ITPKB, DNMT3B, KNL1, ARC, KHDC4, PERM1, MAPK10, CTU2, PDE8B, ACOD1, VANGL1, TFAP2A, CCDC157, ZNF620, DPY19L4, NEK10, LRP12, ARFGEF2, SCARA3, PPARGC1B, TACC2, HTATSF1, EMCN, HSD17B2, RFT1, TEK, TTC21B, PTPRR, NFE2L3, OR13H1, PTPRC, CSMD3, SPDYE2, EXO1, BLM, TREML1, AK5, BEND3, ZCCHC17, TUBB6, SHANK1, FOXL1, H3-4, ABCC5, IFT54, ARHGEF39, GNL2, PLIN4, APOB, ADCY2, EPG5, LAMA4, MINPP1, ZC3H11B, PCDH17, PRKG1, GDPD3, SLC9A5, NIBAN3, ZBTB26, MVP, ZFC3H1, SUGP1, ATP8B2, TMPRSS15, MYO3A, LYG1, CHAF1B, C4orf50, LMX1A, ATE1, PTER, ULBP2, ACP2, DNAH2, BEND4, BECN2, HDAC6, CGNL1, BAZ1B, PDIA3, NACAD, ITGAX, CSPG4, USP47, AMOTL1, C15orf40, GATB, SYMPK, PCDH11Y, SERPINA11, DEPDC1, TIPRL, CDC42BPA, RTL9, FANCM, PKHD1, KANK1, TULP4, SHROOM2, MT-CO3, PHC2, TAF6L, FZD10, OLFML2B, ADGRG4, SLCO4A1, WDR24, ZSWIM8, UMODL1, MYOM2, ST8SIA2, XKR3, PRG4, SLC9C1, NEU4, NAV2, USP54, DIDO1, PSMD4, MAP3K21, ZYG11A, AAAS, DIS3L, PDE4B, DNMT1, NUTM2B, TUB, ADGRG3, TFEB, DUX5, SPTBN4, ZNF469, XIRP1, IRAG2, SETX, STARD9, FAM181B, ZSCAN30, DOP1A, RHOBTB1, CSNK1A1, INSR, SIPA1, PSME4, SYNDIG1, WDFY3, CAMK2B, CAPN2, WWC1, INSYN1, P2RX2, HDGFL3, ODAD3, PLXNA2, KIF1A, SRCIN1, DNAH3, FOXJ2, RIMBP3C, CEP250, ARHGEF12, SSTR4, DPYSL3, ALK, ZC3H13, DTNB, DACH1, CYP4Z1, METTL25B, STIM1, PRR23C, EIF2A, CRTC2, CUX2, MAPK8IP1, MAMDC4, ABCC8, SNX6, HDAC5, H3-7, DNAH12, DAAM2, C2CD3, UQCRFS1, ZNF518A, CENPF, TP53BP2, CLCA4, ARFGAP3, TMEM200B, GOLGA1, ETAA1, ARHGAP22, GP1BA, HAVCR2, PRDM2, TUFT1, FRG1, ICOSLG, MED28, GLCCI1, SALL2, LRSAM1, NCOR2, KIF4B, NEURL4, ZNF683, NCAN, DHRS9, DNTTIP2, MYL12B, POLDIP3, FBXO10, ANKRD26, ETNK2, XPO4, LYPLA1, AEBP1, GCNT1, POLRMT, ELF1, HOXA13, NFATC2IP, CLCN7, RIMBP3, EPHB6, ERCC5, CPAP, COIL, SYNE2, STRA6, XKR4, TRIOBP, RCC1L, BLMH, TEX11, RIF1, PPIP5K1, SIPA1L3, ABCA4, ITIH3, GRIN3B, PRKAR1A, SRP19, HSPG2, MEP1B, LGI3, CILP, METAP1, TXK, SRGAP1, NKX2-5, GATD1, ANKRD24, FCRLB, EIPR1, KIF26A, TTLL7, DUX1, PFN1, PKD1L1, MPEG1, CCDC136, TEP1, TNPO2, CKAP5, CFAP20DC, AHRR, XKR6, TICRR, PWWP3B, CFAP263, HOATZ, NCOA2, RAE1, APC2, GPRIN1, C2CD4C, GLB1L3, PYM1, PCARE, SNX5, DOP1B, TRAF3IP3, ASXL3, CLEC11A, IER5, CASTOR1, SLC29A3, WASHC2C, JUND, SEPHS2, HIBADH, NRIP2, ANO8, OMA1, U2AF1, JSRP1, PCDH18, MYBL2, IGFL1, AASS, SLC6A6, KDM4B, ARHGEF28, ENTPD7, TNS1, MTMR11, ELMOD1, OPRPN, PRRC2A, SOX18, CDV3, COL11A2, LATS2, MFRP, ZMYND12, GAPVD1, NOL10, MEN1, KIAA1671, PTCRA, HMGCR, TSHZ2, NDUFA2, CTPS1, NSMCE1, NCOR1, KCTD4, TMEM156, NKX2-3, BTBD7, EPS15L1, MRTFA, URB1, CCDC13, NUTM2E, TRAPPC13, OXTR, JMJD8, ZNF276, TUBGCP6, ATP1A4, PLXNA3, DOK6, SYNC, TTC13, CD4, ASH1L, MELK, NUTM2D, SP4, KIF6, PLAA, NOP53, KRT35, MYRF, DUT, MROH7, PPM1D, WRNIP1, TINF2, FAM222B, CCDC170, HIF1AN, TBCCD1, IER3, MASP2, ST18, CDK19, CRTC3, PPP4R3A, ARHGEF5, TRPS1, ZNF791, DNAH14, RNF213, STRC, FOXP2, CDCA7L, LY75, DISP3, SIK1, APCDD1, WDR90, OTUD7A, ATP9B, TJP1, MOV10, TWF1, SLC35H1, TRIP4, OR51M1, SLC2A12, TMED6, TMED3, TUBB4A, ULK2, GRHL1, BRWD1, LTBP2, FDFT1, NR1H3, PLEKHA7, KDM5B, RYR2, PRR23A, TMEM259, MACF1, NIPBL, TMEM191B, ZCCHC8, KIFC3, OPN3, NTN3, SLC7A6OS, SPDYE16, BPTF, ATG4B, NBL1, SLC6A5, KLHL31, DISC1, AKNA, FBXO16, DDI1, ADAP2, PCDHGA9, PCDH12, OBSCN, IFITM5, H3-5, PTPRQ, RAB11FIP5, FCRLA, USP53, ATP11C, TTBK2, TAX1BP1, SLC1A6, DYNC1H1, OTUD5, RFXAP, MTRR, MUC6, EN1, ANKRD63, KTI12, KNSTRN, PLA2G4E, BCORL1, VTI1A, WDR49, PPFIBP1, TRAPPC12, CCNP, DUOX2, LRRFIP2, EIF2S2, MCRIP1, ZNF596, NLRC5, RNF144A, WDR81, ABCA1, ADGRV1, TRPM4, RTTN, PTPRD, MRAP, TNK2, WDR33, PRR23B, DEFB116, LAMA5, GPCPD1, COL26A1, MLIP, CAMK2D, LAT2, NDUFA6, ADCY7, E2F2, MBNL1, ABCA12, CACNA2D4, PRSS55, PCBD2, DSG2, CHRNA9, CARNMT1, SYDE1, IMPG1, SPMIP5, CCDC57, JRK, TNPO1, ATAD1, BMP2K, MED12L, GARIN5A, CCDC158, C18orf21, PALM, PNISR, SOX5, SH3BP1, IL6R, RPRM, RASSF10, USH1C, CHAMP1, STX10, JUNB, HNRNPUL1, USP43, EPOP, AP3D1, UBN2, CACNA1A, PRR4, CD34, C9orf72, NRXN2, RPL24, VWA8, SIPA1L2, RIPPLY1, FANCG, PUM2, DPEP2, C2CD5, RMI2, NVL, KIAA1958, DPP10, ALPK3, PLPPR4, ACLY, PTGR3, NHSL1, RNF112, SIPA1L1, NECAB3, MTG2, TCOF1, NELFA, MTOR, PI4K2B, MAP3K1, PLS3, ZNF407, HCN2, BCL7A, PATL1, TSPYL5, C21orf58, PCDH9, SPTBN5, BASP1, TCF7, CFAP54, DOCK4, MYO15A, CFAP70, IL11, PTPRB, PLCB3, CTTNBP2, SNAP25

Column: 41598_2017_5960_MOESM5_ESM.xlsx-Supplementary_Table_5-Unnamed_336
Caption: (PKSP) search to identify novel putative substrates of these kinases. The resulting search produced 1234**5**  Supplementary Table 5
Genes (266): OR9A4, H1-8, NFXL1, BTBD18, PARPBP, UBE3A, SEMA6A, INPP5F, PTPN2, RHBDD3, TRPM3, LSG1, DNAH9, PCDH17, PHF13, PLCG1, SRCIN1, CDHR1, CCDC138, FBXO43, ARHGAP21, EZHIP, CCM2, MAJIN, ACIN1, SERPINB12, SLC4A2, DLC1, WAPL, HP, USP17L4, CCDC157, FMNL2, TRIP4, ERCC4, LCORL, ZSWIM6, FAM120AOS, RAB3GAP2, TAF2, SPIN2A, KIAA0586, TTN, RGL1, OR6C74, LRRD1, SPIN2B, TACC1, DRAP1, PCDH1, SOX6, VPS13D, GOLGA6L19, SCRN3, PCNT, C17orf78, USP17L1, ADAMTSL1, SPATA31C1, NUP155, SPIN3, ALS2, DDX25, HMGA1, ZNF549, APEH, TOR1AIP1, SNX11, PADI4, CACNA1A, TOP2A, COIL, CYP2C8, CREBBP, MED13L, OR1L8, MRO, CYP2B6, ANK3, TTBK2, PSMD8, COBL, MAP3K21, IGF2BP2, SUPT20H, EPS8L2, PRKCH, NADK2, HUWE1, NRROS, MAEA, FAM20C, SART1, ZC3HAV1, GRIN2A, PEAK1, RMND1, CYP2C18, DOCK3, CEMIP, SEC24D, DOT1L, SVOP, CYP2C9, UBR5, LHX2, PAPOLA, RBM15, CCDC74B, MAP4K3, C17orf58, ZKSCAN8, TRIM66, CFAP61, STARD13, ZFP91, FNDC8, DST, ETNK2, NACA, CDK5RAP2, NSMCE2, ANKRD27, HAVCR1, NUBPL, PHC3, CDH19, PLEKHO1, ZSWIM5, HCN4, FUT7, EIF4G1, HSPG2, SERPINE3, KDM5C, CEP120, TSKS, FLOT2, OR10K1, USP17L8, FSIP2, SPIDR, VPS13B, DPEP2, CIAPIN1, CEP350, KDM6A, CYP2J2, HSP90B1, GJA3, TTC23, CHTOP, PHF20, TP53, LRFN1, LHX9, ZC3H3, CCNE2, USP25, CTTNBP2, PRP4K, TNS1, PIK3C2G, DOCK5, FAM117B, ANKS1B, SLX4, ST18, KNL1, SPATA31C2, KCNE4, ZNF512B, GOLGA6L10, AOPEP, TSN, TOP2B, CEP295NL, ZNF281, ITGB4, EDNRB, TSBP1, HCN3, GOLGA6L9, SHANK1, MMRN2, BBS4, MCRS1, SRRM2, GRHL1, EYA3, PTPN6, UBR4, MUC2, ATP8A2, DDX49, ABCC12, MOB1B, POLI, WIZ, ZNF763, DCBLD2, LRRIQ1, PA2G4, APCDD1, TGS1, ITGAX, OR1C1, MYL12B, ATP8B3, CYP2E1, ZNF875, NOP53, NEDD1, BAHCC1, KRT75, HCFC1, RYK, JAZF1, MOB1A, TMEM176B, NOP58, ROBO1, FOXH1, PCDH18, RESF1, UNC13B, HASPIN, SPATA31D1, TNRC18, CYP2C19, CNTRL, ARHGAP5, DOCK9, CCNT1, CRELD1, ABCC5, MBTPS1, HYCC1, PPP2R2C, SMC1B, USP17L3, TMEM214, ARID5A, PRIM2, MUC16, ANOS1, ARHGAP10, OVGP1, MAP4, RIN1, SYNGAP1, TRUB1, KICS2, RBM41, ADGRG4, PAGE1, NRDE2, PCSK4, TMPRSS9, PHF2, CUX1, INSYN1, CCDC74A, BPTF, PPP2R2D, GREB1

Column: 41598_2017_5960_MOESM5_ESM.xlsx-Supplementary_Table_5-Unnamed_337
Caption: (PKSP) search to identify novel putative substrates of these kinases. The resulting search produced 1234**5**  Supplementary Table 5
Genes (7): CDK1, HSP90AA1, CDK3, CDK11B, CDK11A, CDK2, HSP90AB1

Column: 41598_2017_5960_MOESM5_ESM.xlsx-Supplementary_Table_5-Unnamed_338
Caption: (PKSP) search to identify novel putative substrates of these kinases. The resulting search produced 1234**5**  Supplementary Table 5
Genes (530): NCR2, RYR1, DCHS2, SLC27A4, NPIPB9, XK, LIMA1, NT5C3A, GCK, MINK1, FAM110D, HNRNPM, RHBDF1, DSCAML1, DNAH11, RPAP2, CACNA1E, PPIP5K1, DDX24, ZNF302, CYP11B1, HDAC9, PPIAL4G, IGSF22, PRR14L, SLC12A2, CHI3L1, FSD1L, ZNF805, ZNF609, PCDHB14, RIPK3, PABIR2, BAG6, AP4M1, RASIP1, IGLL5, ATP6V1H, RYR3, DOK1, CIDEB, CLIP1, DPH7, MIDEAS, SECISBP2L, FOSB, USP9X, NLRP12, UGT3A1, DOCK3, RTN4IP1, DIAPH1, HEATR4, ZNF502, PARD3B, LRP2, PIP4K2B, MTSS2, CNTNAP4, ATXN2, CLK3, COL6A3, SPEF2, CEBPA, PLEKHG4, SEC24D, HOXB8, DOCK6, EMC8, PORCN, CDH9, PPIAL4E, C4B_2, GALNT15, ITPKB, RBM18, MTIF2, GLI4, SSTR1, CNOT12, LAMA1, GRPEL1, SUMO3, CLIC2, SACK1B, LONP2, PCM1, CACNA2D2, CSMD2, WNK3, PCK2, PRAMEF25, IFT172, RIPOR1, ZMYM6, MUC3A, MIER2, SLC26A7, SPHKAP, MMP14, MTAP, PRAMEF4, IP6K2, TAF4, MAFG, C21orf91, C4A, AMPD2, MAST4, AP3B2, MOGAT1, ZNF518A, ALDH1L2, SLC25A25, ATP5F1A, SNPH, BZW2, PRKD1, TSC2, NOVA2, MICAL2, TSC22D1, CASC3, FIBIN, APC2, UGT8, ARRDC1, HPF1, MCRS1, MS4A6A, STARD13, FGA, ADGRL3, CCDC15, DDX60, ATP6V0E2, TTN, GPAA1, TMEM179B, NBAS, POTEJ, VPS36, BACE2, MAP3K19, ZNF433, C10orf71, REST, RIPOR2, SYT6, SLC22A31, UNC13B, ATG9B, TMEM54, RBP3, VSIG4, PDE4A, SH2B3, ZNF543, RC3H1, ZNF181, CFAP74, CD1D, SUPT16H, ARHGAP20, AJUBA, CSNK1G2, PARP14, CLCN6, GTF2IRD2, CPN2, FZD3, RUNDC1, AQP2, KAT2B, GCM1, IKBKE, GTF2IRD2B, ALS2CL, SCRN2, NAGK, ZNF550, NAA20, WASHC5, NUP62, ADCY1, LRBA, CALHM2, SGCD, GALNT13, PRAMEF15, PRAMEF11, SH3RF2, PHF2, CBX4, CAMTA1, RALGAPA1, PPIAL4C, ACAP2, SLC12A5, CYP4V2, DDX60L, ARHGAP17, GPR179, GAS7, SPATA7, AARS2, PLCH1, CFAP47, ABRACL, VMP1, MACF1, GGCX, DBR1, CCDC77, NR1H2, APOL5, ALS2, BASP1, PRAMEF6, FXR2, PCCA, ARID1B, DMBT1, OXSR1, GLI2, MAMLD1, ATRIP, ACAT2, GHR, ATOH8, ZNF749, SIGLEC15, PRAMEF5, KANSL2, EPHA2, PRR15, INSRR, XIRP2, KDM5C, TERB1, IGHMBP2, PRAMEF27, SPOCK1, SUGP2, TTLL6, WDR62, ADI1, DOCK9, CRTC2, CTNND1, DVL1, UTP4, NAV2, NFASC, ARHGEF10L, TMPRSS11B, SYT2, ABCA7, ITPRID2, XXYLT1, CSMD1, ADAMTS1, FCSK, SRCAP, WNK2, GPNMB, PTPN22, MEIS3, MAGEB18, BRD10, ZNF44, FOCAD, C4B, SYT8, PRKD2, EVX1, CYP2R1, LRRIQ1, CTNNA3, GRIP1, DROSHA, SLC12A7, ZNF154, SLCO4A1, SPATA31C1, CYP11B2, TRIP12, PPIAL4A, SOCS2, SSUH2, AFP, GZF1, GMPR2, GNA15, IL16, ZSWIM2, TTC38, IGL, POTEI, NBEA, ROBO1, ADAM11, ITIH2, MYBL1, TPR, TGM5, ECE2, F10, GUCY1A2, SPECC1L, ZFP36L1, GRIP2, KIRREL2, TTC12, NUB1, SLC39A11, MUCL3, AMDHD2, IQCE, MAN2C1, APBB2, ARMCX4, SCGB1C2, RGS3, STK39, MCU, CYP4F3, MCM3AP, ZFTRAF1, IGLL1, U2AF2, MKI67, TSPYL1, RTN2, SGCZ, ALK, ARHGAP33, PSTPIP1, CBLN3, DNAAF5, TKT, GOLGA3, BRD8, HIVEP3, ZNF852, WNK4, E4F1, THADA, JOSD2, CYP4F8, MCM9, PSPN, NF1, SLC12A4, TEX2, ELK4, INPPL1, MIOS, DLC1, TOGARAM2, CCDC71, FGD6, PTPN1, LXN, POTEF, OCSTAMP, CHGA, POLM, ZNF654, WDFY3, NDUFAF6, RIC8B, VWF, PRAMEF20, SEC31A, COPG2, BAHCC1, WDR27, KAT2A, ZGRF1, ATG16L1, CNTRL, CACNA1H, CACNB3, CDC25B, ARID1A, OTOG, RFX6, LCT, TAS2R46, IGSF9B, SCGB1C1, PRAMEF9, MRPS9, FAU, PTPRZ1, ZNF646, KARS1, PCDHA13, DPP3, ITGAD, RTL9, AMBRA1, RAP1GAP2, NEK2, SH2B1, SYT13, PIK3R6, PKD1L1, LRCH4, MYBL2, SYNPO2, TLR1, TP53AIP1, ZNF850, ERICH6, HYDIN, AGER, KLHL41, TTBK2, NEU3, ADARB1, SETD1A, LDB1, KDM1A, SCML4, RUSC2, ARHGEF12, PRKCI, GPR161, CYP4F11, ATP9B, CBLB, PRKD3, ZNF469, LARS1, ITFG1, GREB1, LY6G6D, ZNF470, MUC16, PASK, SPATA31C2, LRRC31, MUC6, CECR2, USP3, HFM1, STIM1, MUC19, GNAI2, RAPGEF6, WTIP, NT5C1A, DNMT1, NPIPB7, ATP13A3, PRDM10, FREM2, TP53BP1, DLL3, PRSS56, AHCTF1, CDH10, SYNJ1, MBOAT2, MAP3K11, IARS2, ZNF346, SPATA31F1, SHF, RHD, PDXK, MCPH1, SPATA32, CMTM1, PPIAL4F, PPARA, PARD6G, PIP4K2A, ADAMTSL1, MIP, POTEE, AP3B1, SPATA20, MUC3B, MS4A10, MREG, ESPL1, PLK2, CNST, DAND5, HERC4, DOCK11, ERAP1, LIPC, RSF1, USP9Y, ZBTB38, TERT, WNK1, PKD1L3, CYP4F2, ZNF599, MYOM3, HEATR5B, KIAA1958, CHIT1, PPP1R18, VWCE, HMBS, DOCK5, AFDN, UNC5D, KCNJ15, NPIPB3, RNF213, CD44, SETX, FLRT1, RECK, PPIAL4D, RNF139, PARD6A, SLC12A6, TRIM67, ARHGEF6, CCNB3, CFAP20DC, GLYATL1

Column: 41598_2017_5960_MOESM5_ESM.xlsx-Supplementary_Table_5-Unnamed_339
Caption: (PKSP) search to identify novel putative substrates of these kinases. The resulting search produced 1234**5**  Supplementary Table 5
Genes (9): FAM193A, WNK1, WNK2, CCDC88C, WNK3, PLCH1, MUC16, WNK4, STK39

Column: 41598_2017_5960_MOESM5_ESM.xlsx-Supplementary_Table_5-Unnamed_340
Caption: (PKSP) search to identify novel putative substrates of these kinases. The resulting search produced 1234**5**  Supplementary Table 5
Genes (56): RPTOR, FSTL4, CNOT1, SPTB, MMRN1, LAMA5, TTLL2, SDF2L1, NTSR1, YEATS2, WNK2, SLC12A1, MALT1, MEF2A, RAB6A, C6orf15, GEM, RAB41, WNK1, GDAP1L1, WNK4, NIPBL, GPR143, CCNB3, PIGH, KCNS1, KCNS2, MRPL42, OR2J2, NF1, KIF14, CIMIP6, SLC12A7, SLC12A2, TPRG1, RAB6B, PPARGC1B, RYR1, TTN, SLC12A6, SLC12A4, SLC12A3, C9orf50, SDF2, HEATR4, EFHD1, DST, KCNV1, DNAH14, MCEMP1, NEDD9, OR2J3, SPEG, WNK3, ACTL9, TMEM185B

Column: 41598_2017_5960_MOESM5_ESM.xlsx-Supplementary_Table_5-Unnamed_341
Caption: (PKSP) search to identify novel putative substrates of these kinases. The resulting search produced 1234**5**  Supplementary Table 5
Genes (30): PAK6, TRAK1, MKI67, SBF1, CYLC1, CLN3, USF3, CCDC141, STK39, STAC, SGPL1, RAB11FIP2, DGKG, ZNF805, CLDN7, INSR, CLMP, SLC71A2, TAF4, WNK4, MUC12, CDCA3, MEOX1, OXSR1, RNF19A, PAK4, ZFC3H1, PAK5, MUC22, ZNF543

Column: 41598_2017_5960_MOESM5_ESM.xlsx-Supplementary_Table_5-Unnamed_342
Caption: (PKSP) search to identify novel putative substrates of these kinases. The resulting search produced 1234**5**  Supplementary Table 5
Genes (724): ZSCAN12, SART3, RPL7A, CRHR1, FER1L5, ATP6V1A, ARHGAP27, ACSS1, FTSJ3, PDIA4, UGT2B4, TENM1, GLI3, BOC, URB1, ASAP1, MCM7, EVI5, TRIM36, CEP63, TRPV6, SPP1, PCDH9, SIPA1L1, CDK5RAP2, ZNF141, SLC5A3, CCDC160, GPR155, USP17L21, NYNRIN, MYO3B, TPO, SEMA6C, PTRH2, PAQR7, ABCC8, VHL, ALMS1, SKIC3, SLC16A7, ANO8, ANPEP, DCLRE1A, CDKN1B, SLC31A1, PHF10, NGLY1, RNF213, CHST11, PIKFYVE, TCN2, MAPK13, FASN, DUSP6, SRPK2, KCNAB2, CTNNA3, CCDC180, MYH1, SYNE1, GFRAL, CEP295, MYH14, RPH3AL, ENTPD3, CTPS2, KMT5A, MIA3, CIP2A, HPDL, TRIM16, ICAM2, C5orf22, PYGB, PFDN6, CHST15, CLNK, ATP2B1, VSX2, MINK1, GIMAP6, BYSL, BCLAF3, CARNS1, RHBDL2, TG, LAMB1, ADAM28, ATG2B, MYH10, SMG1, PTGES2, ACOX1, GPR149, ANOS1, CCDC187, ANKRD11, FAM86B1, TMEM131L, FBN3, MYO10, SLTM, POLE, PRKCD, KCNH8, IL4R, LYN, MYH13, MUC12, ARHGAP21, EPHA3, NEFM, SCUBE1, ANGPTL7, CS, SPAG17, MYH7B, IRX2, IRX1, OBI1, DCBLD1, ENTPD1, STAC3, DOK6, SMC2, SYT14, LLGL1, ZPBP, KDM3B, DMGDH, NUFIP2, ROR2, TMC5, MAVS, PTPRZ1, TXK, SPIRE2, PTCHD3, SV2B, MAST3, TYK2, FAM76B, CNTN4, CYP2E1, KNG1, HERC2, PRICKLE3, TFIP11, CYP51A1, MAG, PTPRH, TTC22, BTRC, HDGFL2, NKX6-3, TWSG1, VWA1, PIK3R5, TUT7, SFSWAP, ZNF804B, BTBD7, PGS1, FDXR, ERICH1, ATR, RCBTB1, PIK3CB, ATXN2, PBRM1, USP17L15, CDHR5, HSD17B2, TANK, TSPY8, ACCS, PLEKHG1, FBXW11, USP17L11, EEF2KMT, LTN1, TMEM131, NOX1, TLE6, SAP130, SEC62, ANAPC7, FH, MYH6, CDK4, CNNM1, SLC15A2, LCORL, MYH7, KLF8, SMC1A, VMA12, CDK2, AKAP4, CEP170B, TREML2, KIAA1549, COL14A1, FAAH2, KLC4, APOB, RSPH14, KAT2B, COL4A5, CELSR1, ALAS1, SNX9, ACOX2, FSCB, ERVMER34-1, SCYL2, ANKRD13A, ILF2, CNTN5, KMT2B, MYO1D, SHANK1, PTK2, NPAP1, DHX58, SORBS1, RIMBP2, CDK3, TRPV5, DUOX1, MAST1, MYO1A, NOS2, VAV2, MAGI2, TMEM145, ST6GALNAC6, DDAH1, TNKS, LCK, ASH1L, SLC35D2, WWC3, ZNF670, SUPT20HL2, ATP11A, CPAP, SIX1, HCK, NFAM1, SLC3A1, KLHL1, FAF1, EHD3, MYO9B, MYH4, PADI4, PYGL, ANXA2, NOXRED1, SYNJ2BP-COX16, GABRG3, CHAF1A, MYH2, GOLPH3L, MYH3, CCDC59, RTN1, PADI3, GRIK1, UGT2B28, ALG13, TLN1, RPL9, EIF6, CFAP46, HNRNPH3, BCAR1, AKAP3, COL11A2, FOXP1, ZNF280C, GCSAM, PHAX, PRKCA, YARS2, TDRD7, USP17L26, DRC11L, MYO1G, POLR1A, CORO2A, STT3A, DHCR24, MYRFL, TTLL1, ARHGAP31, TTN, RPL13, DNAJC1, DTX4, FBXO21, HYAL4, MYO15A, PRPF8, PDLIM1, MAST4, UBXN6, COL10A1, ZNF549, KLHL27, SLCO2A1, OLA1, COX16, BRI3, FCGBP, USP17L18, MKX, REDIC1, DBF4, RAPGEF1, CCDC40, FHIP1B, FAT2, SS18L1, VSTM1, AFM, APC, AS3MT, EEF1AKMT1, PHKA1, PLOD3, COL6A2, SSBP3, FARSA, CNTN1, CASS4, DPYD, SLC35D1, DUSP14, STPG4, MRPL52, RANBP6, SMURF1, RAB3GAP2, ALPK2, CWC22, CAPN1, PPIL3, MYO5B, LIPF, CACNA1E, ANGPTL2, CCDC136, GTF2B, TMEM185B, SF3B4, WBP2, CDC37, SGCZ, DHX9, USP17L19, ZNF780B, DNM1, PAMR1, RBM20, TMEM200C, LONP1, CCNH, MYO3A, THY1, SLC5A4, PIEZO2, SIN3B, BDNF, GRIN3B, CNBD2, SLC15A1, ZNF780A, DHX32, P3H2, ATRX, ZRANB1, AVIL, HOMER2, BNC2, BAZ1A, NAA50, RPRD2, C1orf52, IPO5, SV2A, P3H1, SIX2, GTPBP6, UGT2B11, HAVCR2, DUSP9, SDR42E2, PRKCG, METTL1, SOX1, PINK1, LAMA1, FOXP4, MACO1, PTPN7, SLC5A11, NALF2, PRCC, KIF11, USP17L20, ABO, MUC3A, HYDIN, ITGA2B, INPP5F, IBSP, TUBB1, PAX8, UGT2B7, CAPN10, LYST, DPYSL4, PPP1R18, ATG16L2, NCF4, LACTB, GUCY1B1, SMURF2, ROS1, PRMT7, SSH2, KYNU, ACSL6, KRABD2, SIPA1L3, FLNB, TACR1, ERO1B, MPDU1, PHKA2, DAB1, FERMT2, STEAP2, XRCC5, PJA2, DMTF1, LOXL1, GRIK4, ARHGAP24, SNX21, NEB, MNDA, LMTK3, LNX1, EPPK1, ESR1, TSPOAP1, MSH4, TSPY3, ATN1, MYO1C, TENM4, COPS4, FXYD3, RUNX1T1, MPHOSPH10, CSGALNACT2, MUC4, TBC1D24, TAGLN3, CBX1, FOXP2, COL6A1, DCPH1, L3MBTL2, ZNF800, SP140, TMEM176A, ADGRV1, CEP83, PLEKHA6, SUPT20HL1, PCDH12, ARID1A, MED8, MUC3B, ZMIZ2, MYH9, SMARCAD1, GPRC6A, TNIK, LGALS3BP, TNRC18, PLCB1, FOXJ2, PATL1, DNAH6, LIME1, SDCCAG8, ABRA, TNFRSF1B, SH3PXD2A, RUVBL1, TRPV3, EGF, PLCZ1, CDK13, RGPD5, BSN, RPTN, SH3PXD2B, PLAAT4, CYFIP2, SH3TC1, PCDHA13, OR52E1, USP6NL, PBK, MX2, MYO1E, KIAA1958, MTMR1, SPEG, HAUS4, FYN, CDK11A, CDK12, PITPNM1, CDK11B, LTF, SOX30, ARHGAP11A, DAPK1, XPO5, DOP1B, HOOK3, SYTL2, DNM2, ECEL1, ADGRG5, ARHGEF28, NOS1, DNAH17, MYO9A, WT1, NEK10, CLEC9A, CNTRL, CARD6, KRI1, MTMR2, MISP, FCER1G, FBF1, CDK1, TSPY4, DUOX2, MTHFD1, DEPDC4, MAP3K19, SCN1A, DOCK11, MDH1, MTMR12, ARHGEF16, USP17L22, MBTPS2, TMEM245, GNPNAT1, ASAH2, ATP6AP2, IGF1R, TSNAXIP1, TSPY2, PRM2, SPTBN2, FAM76A, RIOX1, CAVIN4, METTL6, MUC5B, MAP4K4, PCIF1, SRC, KLHL26, PRODH, PDP2, TSPY10, FAM168A, NEDD9, UTS2B, SOS1, NCOA4, CKAP5, RPS8, MYH11, CFAP99, MYO1F, CNOT1, NSUN4, DPYSL2, F11R, ZC3H4, POLR3A, HELQ, ARHGEF11, CPXCR1, FNIP2, ZC3H15, LCT, UTP18, HERC4, GRID2, LMO7, TENM3, EDAR, LRRC23, BBS7, IQSEC2, ANKRD13C, ADARB2, HSH2D, GRIN1, PLSCR4, DNAH8, RP9, CCDC18, ABCC12, PAQR3, CFAP107, NAT1, FLNC, TERF2IP, INPP4A, TSPY1, XIRP2, USP17L17, PADI1, SCN7A, MYC, ZNF573, F5, SEZ6L2, RECQL, NIPAL2, MGA, FAM86B2, SERINC2, EEF1AKMT3, TTC29, HNRNPUL1, TNS2, ADGRL1, RASA3, DNM3, RECQL5, USP17L13, PADI2, VPS13B, PIEZO1, LRPPRC, RGPD8, FSTL5, ZNF771, PTPRN, EYS, NFE2L3, DEUP1, PHF8, DAPP1, TRIP11, IRS1, SLC13A5, SCN2A, CYP17A1, VCAN, SEMA6A, ARPP21, YES1, COPS5, MTMR6, SNRNP48, PGM1, MYH8, SLC26A2, ALDH4A1, GPN1, HMCES, DUSP7, PTPN6, C1orf54, AP2B1, ELP3, DOCK8, TBC1D8B, KDM3A, RTP5, OVGP1, B3GNT6, MTM1, ZAN, TSC22D1, SEMA4C, PAG1, ISYNA1, MYO1B, GGACT, HOOK2, ZNF395, ADCY2, TNFRSF21, PUS7, FAM178B, EWSR1, GLYATL1B, UGT2B10, CPA6, LAMB4, NR3C2, CDIP1, GAPT

Column: 41598_2017_5960_MOESM5_ESM.xlsx-Supplementary_Table_5-Unnamed_343
Caption: (PKSP) search to identify novel putative substrates of these kinases. The resulting search produced 1234**5**  Supplementary Table 5
Genes (5): CCM2, PDCD10, LTA, SMIM10L2A, SMIM10L2B

Column: 41598_2017_5960_MOESM5_ESM.xlsx-Supplementary_Table_5-Unnamed_344
Caption: (PKSP) search to identify novel putative substrates of these kinases. The resulting search produced 1234**5**  Supplementary Table 5
Genes (42): SPEN, OSTM1, ZNF575, GGT7, MAP3K20, ZKSCAN4, TEF, RPUSD2, H3C1, VPS13B, CLK4, H3C15, DIPK1B, H3-7, ZFTRAF1, CLK1, USH2A, H3-3A, CHEK2, SHC3, PRTG, NSD3, IRX4, TMEM95, MUC5B, APAF1, SLITRK5, TMEM94, IHH, CNTN6, CHST12, SDC3, IGSF9B, PCYT2, MN1, SEMA6D, POU3F1, PUS3, H3-5, TTN, H3-3B, HECTD4

Column: 41598_2017_5960_MOESM5_ESM.xlsx-Supplementary_Table_5-Unnamed_345
Caption: (PKSP) search to identify novel putative substrates of these kinases. The resulting search produced 1234**5**  Supplementary Table 5
Genes (23): RND1, CDH7, AFG1L, RND3, CCDC15, ING4, KIF26A, PIGR, WDR17, MYO1E, LCP2, ARAP1, EPHA5, CHRNG, LAT, MYO1F, SLC25A37, RND2, FREM2, GFRA1, PELP1, CIRBP, ESRRB

Column: 41598_2017_5960_MOESM3_ESM.xlsx-Supplementary_Table_3-Unnamed_1
Caption: kinase substrates from PhosphoSitePlus6, we generated high, medium and low stringency consensus motifs for **3**  Supplementary Table 3
Genes (53): SHC3, SUPV3L1, FOXD3, OTUD7B, USH2A, REXO1, MAGI2, MUC16, VOPP1, ENTREP2, SIPA1L1, ESYT3, WASHC5, PADI3, SMAD6, MSX2, BORCS8-MEF2B, SIN3A, BCAR1, MEF2B, TP63, MAP3K5, DACH2, C2CD3, WHRN, ATN1, FOXI2, CLTCL1, USP4, SCARF1, PLCG1, FAM111B, ITGB4, ACD, ZNRF4, LNPEP, GTPBP4, PRRX2, QRICH2, TFF3, MKX, C1QTNF8, APOL3, LIX1, JUNB, OTUD7A, LHX3, TAF8, HSH2D, CTRL, JUND, KMT2D, SLC7A6OS

Column: 41598_2017_5960_MOESM3_ESM.xlsx-Supplementary_Table_3-Unnamed_2
Caption: kinase substrates from PhosphoSitePlus6, we generated high, medium and low stringency consensus motifs for **3**  Supplementary Table 3
Genes (13): CDH5, KDM3A, WASL, WWOX, WAS, FGF9, AKT2, TNK2, OVGP1, TMEM102, AR, SLC6A3, AKT1

Column: 41598_2017_5960_MOESM3_ESM.xlsx-Supplementary_Table_3-Unnamed_3
Caption: kinase substrates from PhosphoSitePlus6, we generated high, medium and low stringency consensus motifs for **3**  Supplementary Table 3
Genes (42): PLEC, SUPT5H, SRRM3, CLASRP, H2AB1, IQSEC1, SLAIN1, RAB11FIP4, ZC3H18, EIF2AK3, PPP1R16A, SRRM1, THRAP3, ZFC3H1, MASTL, FOXO4, LRRC26, RAB11FIP3, SNURF, ADM, ARL6IP4, ZNF185, PCLO, BRWD3, GOLGA4, H2AB2, PNISR, SRRM4, SRRM2, SH3RF3, NEK9, TEX22, SPECC1L, ITPKB, RAI1, EMSY, PTGDR2, TOPORS, NKAPL, PNN, NDRG4, SELENON

Column: 41598_2017_5960_MOESM3_ESM.xlsx-Supplementary_Table_3-Unnamed_4
Caption: kinase substrates from PhosphoSitePlus6, we generated high, medium and low stringency consensus motifs for **3**  Supplementary Table 3
Genes (223): YAF2, ZFC3H1, CACNG4, PTGDR2, MTDH, SLC27A6, INO80, CCDC61, EIF2AK3, ZFP91, H2AC1, RPS6KA4, ZRSR2, RBM26, SRRM2, C9orf152, NDRG2, LARP1, CREBBP, PROM2, RYBP, ACTMAP, ESPN, PNCK, SCAF11, MTPAP, TTLL5, DAPK3, CELSR1, SIX5, ARGLU1, MAST1, LRRC26, CCNL2, THRAP3, PWWP2B, ARL6IP4, LRRC71, RSRP1, ING5, PRKD2, CFAP299, SREK1, LUC7L, RSRC2, TOPORS, RFXAP, BCL7B, SCAF4, GSE1, SPEN, GATA6, CBX2, ANKRD12, JCAD, KCNN2, SRRM1, RBM39, ROR1, NEK11, RNF157, TJAP1, SOX4, SAMD11, CLASRP, NAA35, MAST4, HLCS, PARP2, CACNG3, KMT2D, SRSF6, GPATCH8, AKAP12, MAP7D3, PHRF1, ESR1, NCBP3, CPSF7, LUC7L2, TET3, PIEZO1, TRIP12, TRA2A, SHANK2, NADK, SRSF5, ATAD2B, ADAMTS15, MLH3, SRSF7, ELL2, EPX, CREBZF, ATRX, CUL4B, ARHGAP42, RPS6KA2, AUTS2, LRRC59, ZNF407, PRPF40A, SCAF1, QRICH2, CASR, ARPP21, MARF1, SETD5, NKAPL, CLIP3, MAST2, H2AB2, ARHGEF17, BLM, DMTN, DGKK, TTC14, DBN1, CACNG2, BAHD1, NKAP, INF2, CHERP, NACAD, CEP295, MAMDC2, TRA2B, PNN, SRSF4, C20orf141, PAK5, RGS7BP, SRSF11, MCF2, KIAA0930, IER2, PPRC1, HEPACAM, PPARGC1A, PPP1R16A, RPS6, TMEM237, SPAG9, PRP4K, HTR2A, SFSWAP, H2AB1, RBM27, CACTIN, SETBP1, DNAJC5B, TMEM44, DHX8, DNAJC5, SNRNP70, RALGAPA1, CDK13, DCPS, ARHGAP6, EHMT2, DAB2IP, BAZ1A, COL26A1, ZNF318, NYAP2, FLNC, IRAG2, KIF16B, ITPKB, EMD, RSRC1, TTN, ZRANB2, EMSY, HOXA3, ACIN1, ZC3H18, CACNG8, SUN2, MPO, VAV2, SVIL, SRRM4, TEX22, PBRM1, DENND2B, CCNL1, NKTR, RBBP6, VWA5B1, RASSF8, AHNAK2, PRDM2, TET1, CECR2, PNISR, SNRNP27, TIPARP, SRSF1, SP1, PRPF38A, NFATC2, ASTN2, CNKSR3, DDX46, SRSF2, DYNC2I1, SON, RSBN1, TIAM2, PCYT1B, GLYR1, DNTTIP2, MPHOSPH9, HMCN1, SRSF12, ZGRF1, CLK2, RGL3, RNPS1, MAP9, SCAF8, MASTL
